Gene lists read by software from the paper's tables and supplementary files (Rummagene). Names were converted to human gene symbols, whatever the organism studied; row order is not kept.

Genes (11): ATRX, EWSR1, FUS, HNRNPA1, HNRNPA2B1, HNRNPDL, PHC1, TARDBP, TBP, TFG, TIA1
Column: Table_3.DOCX-0-Ensembl_gene_ID
Caption: prion-like proteins, 11 out of 121, are linked to neurological diseases, according to OMIM (**Supplementary Table S3**)  Click here for additional data file

Paper: PMC6445884
